Paper: PMC9046560
Source: Rummagene, which extracts columns of genes from supplementary tables. Genes are given as human symbols even where the study used another organism, and not in the table's order.

Column: fimmu-13-850093.nxml--Cytokine
Caption: with an adverse effect on cancer cell proliferation, invasion and drug resistance (Summary in **Table 1**)  The cytokine network in the inflammatory immunosuppressive microenvironment of pancreatic cancerIL-1IL-6IL-8IL-10IL-17INF-γTNF-αCXCL10TGF-βHMGB1HIF-1VEGF
Genes (8): IL17A IL6 HMGB1 CXCL10 IL10 VEGFA SETD2 IL1B
